Paper: PMC5473008
Source: Rummagene, which extracts columns of genes from supplementary tables. Genes are given as human symbols even where the study used another organism, and not in the table's order.

Column: 13567_2017_441_MOESM5_ESM.docx-0-Gene
Caption: in the pyloric gland zone (p = 0.039) (Figures 3A and B; Additional file **5**)  Additional file 5. Overview of the relative fold changes of altered markers for inflammation in H. suis infected pigs of different ages. The data are presented as fold changes in gene expression normalized to 3 reference genes and relative to the H. suis-negative control group which is considered as 1. The fold changes are shown as means with the standard error of the mean. Statistical differences were calculated using the non-parametric Kruskal–Wallis H test. A p value lower than 0.05 is considered to be significant
Genes (4): CXCL13, IL10, IL17A, IL4
